Paper: PMC4170655
Source: Rummagene, which extracts columns of genes from supplementary tables. Genes are given as human symbols even where the study used another organism, and not in the table's order.

Column: v1.xml-Table_2-Genec
Genes (8): RASA1, UTRN, SEPTIN11, RGS6, PSD3, PLS3, ADRA1D, TCERG1L

Column: v1.xml-Table_4-Genec
Genes (7): PDE6D, KCNQ1, NFIB, OPRM1, TBXAS1, GNAI1, FAS

Column: v1.xml-Table_6-Genec
Genes (5): JAML, HPSE2, UBXN10, OR10G6, SOX6
